Paper: PMC7935890
Source: Rummagene, which extracts columns of genes from supplementary tables. Genes are given as human symbols even where the study used another organism, and not in the table's order.

Column: 41467_2021_21704_MOESM6_ESM.xlsx-Core-Cluster-Markers-11-25-19_c-Unnamed_7; 41467_2021_21704_MOESM7_ESM.xlsx-Sheet1-Supplementary_Data_5_Stats_of_E13_5_cluster-enriched_genes
Caption: other clusters and identified genes that were specifically enriched in individual clusters (Supplementary Data **4**)  Supplementary Data 4
Genes (8): C12orf57, C2, C3, C4A, C5, C6, C7, C9
